Paper: PMC11628322
Source: Rummagene, which extracts columns of genes from supplementary tables. Genes are given as human symbols even where the study used another organism, and not in the table's order.

Column: ijbsv20p6056s1.pdf-0-LDHA
Genes (8): ENO1, GPI, ALDOA, PGK1, HK2, TPI1, PGAM1, PKM

Column: ijbsv20p6056s1.pdf-7-SLC2A8
Genes (15): SLC2A4, ENO3, SLC2A12, GCK, SLC2A6, PDHA1, PFKM, SLC2A9, SLC2A3, PFKFB2, PFKFB3, HK3, PGAM2, FBP1, SLC16A7

Column: ijbsv20p6056s1.pdf-8-Table_S6_Potential_interactors_of_PFKP_measured_by_Co-IP-MS
Genes (18): CALML5, CAST, ATP5F1C, ABCE1, ARF4, CD59, CAND1, CDC42, ATP2A2, ATAD3A, AKAP12, AP2M1, AKAP13, ACIN1, CCDC150, CALR3, ARF1, ARF3

Column: ijbsv20p6056s1.pdf-9-CDK1
Genes (40): H2AZ2, FAM168A, HRNR, DNM2, FBL, CNN3, EMD, HIGD1A, H2AC21, H1-4, DEK, FHL3, COX6C, FLII, SACK1G, CSTA, DDX39A, HNRNPC, DNM3, HELLS, GOT1, H2AC6, DNAJC10, GNL3, FHL1, HTRA1, HERC5, KLF4, DIAPH1, FARSA, H2AZ1, CLU, FN1, H2AC4, EEF1G, EHD4, EIF3L, G6PD, HNRNPH2, H2AC25

Column: ijbsv20p6056s1.pdf-10-KRR1
Genes (42): NUP93, MAP2K3, PSAT1, NUP85, PFKM, PSMD3, PFKL, RPL36A, NOC3L, RAB10, PSMB5, PSMG1, RAB7A, RBM5, RCN1, NDUFS7, PABPC4, NSA2, RAB34, RAB14, RAB32, RPN1, MUC19, RAB13, MMS19, NOP58, NSD1, NDUFS2, PXN, RAB3B, PABPN1, KRT77, NQO1, MAGED2, PLBD2, QARS1, NOP56, LAS1L, PRDX1, NDUFA10, MACROH2A1, PGAM5

Column: ijbsv20p6056s1.pdf-10-KRR1_1
Genes (28): NQO1, PRDX1, PSMG1, PABPN1, LAS1L, NOP56, RAB14, RAB13, RAB32, RBM5, PGAM5, NUP93, RAB34, RAB10, MMS19, RCN1, NSD1, PABPC4, PSMD3, NOP58, MUC19, RAB3B, NOC3L, RAB7A, NSA2, PIP, RPN1, NUP85

Column: ijbsv20p6056s1.pdf-11-RPS10
Genes (43): SPAG9, ZNF668, ZC3H14, SLC25A10, XPOT, SLC25A12, SLC25A11, U2AF2, TRIP13, SFXN1, RPS27L, ZC3HAV1, SRSF1, SLC25A3, SLC25A5, SEPTIN8, SLC25A13, ZNF420, ZNF696, TDRD12, TMEM33, TRA2B, SEC61A1, SPTLC1, LOC102724594, RSL1D1, SQOR, SLC2A14, TIMMDC1, SCD, TUBB6, U2AF1, SF3A3, TMEM165, ZKSCAN8, SLC25A1, STAU1, SLC16A3, SRSF3, SUGP2, TECR, SAMHD1, TOR1AIP1

Column: ijbsv20p6056s1.pdf-12-Unnamed_0
Genes (32): AK4, PGAM1, PFKP, CEP55, GTPBP4, IQGAP3, DLGAP5, TPI1, EGLN3, ERO1A, AHNAK2, CDCA8, SLC16A3, SPAG5, NAMPT, CDCA5, MKI67, FOXM1, LDHA, YME1L1, RRM2, SLC2A1, GAPDH, LOXL2, PGK1, GTSE1, MCM10, ANGPTL4, TK1, BMAL2, OPTN, NEIL3

Column: ijbsv20p6056s1.pdf-13-CDK1
Genes (42): ANLN, KIF18B, PBK, CCNB1, CDC123, KIF11, FOSL1, TESMIN, SLC7A1, ESPL1, SHCBP1, PIMREG, KIF4A, COXFA4L3, ORC1, DIAPH3, RBM17, ARHGAP11A, TSKU, SLC39A1, CDCA3, MELK, LRP8, PRR11, HASPIN, INCENP, XPNPEP1, PLK1, STC1, CHEK1, BIRC5, PKM, KIF2C, TXNRD1, RHOV, MAD2L1, TIMM23B, FEN1, HJURP, RHOF, CENPA, PLAU

Column: ijbsv20p6056s1.pdf-14-GALNT2
Genes (44): SLC2A5, BUB1B, E2F8, CDC20, STIL, S100A16, VANGL1, SPC24, MASTL, TRIP13, LRRC42, EXO1, KIF14, CCNB2, DEPDC1B, CDKN3, AVL9, LRFN4, PTER, ACBD5, PITX1, CCNA2, CDCA2, RACGAP1, SKA1, NCAPG2, SACK1A, RAD51, STRIP2, PLIN3, PGM2, MFSD12, CCNE1, NCAPH, CENPI, P4HA1, LMNB2, GCLM, CKAP2L, ECT2, RPE, ITGB1, SLCO4A1, ZWINT

Column: ijbsv20p6056s1.pdf-15-BUB3
Genes (43): IRAK1, RPS6KA4, CENPK, ZDHHC18, SLC7A11, DDIT4, PRTFDC1, NCAPG, GCLC, MTPAP, ASF1B, HSPA14, PRC1, KPNA2, IL15RA, PLAUR, CDC6, NOCT, GPRIN1, CDC45, PNP, TPX2, HROB, PDE10A, CUL2, SFN, BDKRB1, TMEM171, BCAR3, PSMA5, RTCA, DEPDC1, MTHFD2, PLK4, STC2, CDCP1, STYK1, BUB1, FADD, PCLAF, TROAP, SEMA4B, HTATIP2

Column: ijbsv20p6056s1.pdf-16-FRMD8
Genes (44): CFL1, SEC23A, PARD3, E2F2, FKBP4, DSG2, SAPCD2, PPIF, ST3GAL4, NDC80, TEAD4, DHX37, MYBL2, SMS, MYEOV, PRSS23, SPHK1, RAD54L, RGS20, SACK1D, UBE2S, APOL2, PLOD2, ASPM, AURKB, SLC3A2, YKT6, NEK2, CLSPN, SFXN1, NUF2, HMMR, PIP4K2A, RUMY4, LRP10, S100A6, KNL1, TAP2, TACC3, GPI, NUSAP1, MMP14, LRRC59, FGFBP1

Column: ijbsv20p6056s1.pdf-17-SEPHS1
Genes (43): BDKRB2, UBE2Z, HK2, AP5B1, B3GNT5, SLC35E4, EIF2S1, RUMY2, RIPK2, ARHGAP11B, DUSP5, GINS3, FANCI, KIF20A, KRT80, SRPX2, CDT1, C9orf40, BMS1, GJB3, KIFC1, MC1R, SBNO2, UBE2C, KLF16, MTFP1, SH3GLB1, STAM, CDC25C, RELT, H2AZ1, TUBA1B, TAP1, RCE1, DCUN1D5, PROB1, ESCO2, NCAPD2, ADM, LARP1, CENPF, GDI2, CENPM

Column: ijbsv20p6056s1.pdf-18-MTHFD1L
Genes (44): CCL26, CTSV, S100A10, POC1A, H2AX, SPRED3, PKP3, RAB35, MAFG, VDAC1, TBC1D31, BRCA1, MTFR2, HDGF, SUV39H2, COL11A1, KIF23, PSMD2, BRI3BP, C1QTNF6, HCCS, NDC1, HMGA1, AURKA, LMNB1, RAB5IF, HTR1D, SULF1, CENPE, TPM3, PGM1, AACS, ENO1, ANKRD16, FOSL2, TYMP, APOL6, DBF4, RPL39L, CENPL, OIP5, UCK2, GPC6, CYCS

Column: ijbsv20p6056s1.pdf-19-LAMC2
Genes (43): SLC12A8, RCN1, TUBB3, SPC25, TYMS, HAPLN3, AGFG1, TCF19, PPP1R14B, PMAIP1, AP1S3, CIP2A, POP1, CENPW, GINS4, ERLIN1, JMJD6, SKA3, TRIM16, GAL, AKAP12, CD274, RAD51AP1, PHLDA2, MYO19, ZNF367, PSME2, POLQ, APOL1, LTBR, LYPD3, STX1A, ALDOA, ABI1, VEGFC, KYNU, KIF20B, ZC3HAV1L, HNRNPF, ARF6, ADAM12, CTHRC1, MCM6

Column: ijbsv20p6056s1.pdf-20-MFI2
Genes (42): CD109, GBP1, PTPRJ, PPP2R2C, PTPRH, MOCOS, AVEN, P4HA2, SLC20A1, PSRC1, PLEK2, JPT1, PPTC7, KRT16, GBP5, FBXO45, PPP1R3G, RUMY1, BIRC3, MCM4, ATG16L1, IL4I1, VOPP1, GJB2, RBM15, RHBDF2, COLGALT1, GOLGA3, DTL, TUFT1, SVIL, PLXNA1, MIMS1, SACK1B, PIF1, ABCA12, PFKFB4, PLCB3, PLPP4, TEDC1, CCN4, PDSS1

Column: ijbsv20p6056s1.pdf-21-SSX2IP
Genes (44): COA7, RHOC, SPOCD1, SLF1, IPPK, SEC14L2, ATP8B3, NLN, HHIPL2, PGAM5, GALNT6, ACTR3, SRXN1, C19orf12, AKIP1, KLHDC7B, DNAJC10, BCL10, TDP1, PPAT, SHOX2, CKS1B, SOD2, SLC9A7, CRYBG2, TTF2, ADAR, KLC2, MCF2L2, VEGFA, GNAI3, RHPN2, TICAM1, RAVER1, RALA, EPSTI1, ITGA5, ELK1, KCMF1, DDX21, PAICS, DNAJC9, WDR76, UBE2T

Column: ijbsv20p6056s1.pdf-22-FAM189B
Genes (44): MCM5, IRAK2, GBP3, OAS3, CDC25A, PTGES, IER5L, SMG5, POGLUT3, TNFRSF6B, ADGRE2, ADGRG3, MCMBP, NMT2, HELLS, ZNF532, DDIAS, VTI1A, CGAS, CDC42BPB, ABCE1, KIF5B, SLC6A8, PGAM4, S100A9, S100A2, BRIP1, TMED7-TICAM2, TOP2A, PYGL, EME1, PNMA1, UBA6, PEX26, TRIM56, KIF18A, KIF15, GBE1, WDHD1, ADGRF4, TICRR, TNFRSF9, CHST3, CDC42EP2

Column: ijbsv20p6056s1.pdf-23-WARS
Genes (43): ANKRD9, USP5, TMEM158, CISD1, CMAS, EFHD2, DUSP4, TNFRSF1A, PSME3, PTTG1, ADAMTS2, INF2, KLRC2, ENO2, YWHAG, PXDN, H3C15, DSP, AKR1B15, GRK2, JOSD1, PATL1, MAP3K10, SLX9, URB2, BORA, ELOVL6, WIPI1, POSTN, TASOR2, CENPU, WDR62, SRGAP1, FAM114A1, AKR1B10, H3C14, GRAMD1B, CENPH, IL1RN, CDKN2D, SGO1, MAP2K1, MTCH2

Column: ijbsv20p6056s1.pdf-24-SH2D5
Genes (37): MCAM, PHF19, LHFPL2, PARPBP, LRR1, CENPN, ATP5F1C, DDX11, ESM1, RNF26, SNX7, UQCRFS1, CARS1, PITPNC1, ERRFI1, RECQL, KCNK6, FSCN1, ADAMTS14, MND1, GALNT14, GNPNAT1, ADCY3, CDCA4, RNASEH1, OAS1, SACK1F, TCIRG1, MUC16, RNF213, LIMK1, ANXA2, WDR4, ACOT9, NAV1, ZPR1, POLA2
